Paper: PMC4534105
Gene lists read by software from the paper's tables and supplementary files (Rummagene). Names were converted to human gene symbols, whatever the organism studied; row order is not kept.

Column: 12967_2015_624_MOESM1_ESM.docx-0-Gene_Symbol
Genes (217): ACTB, ACTG1, ADGRV1, ALDH1A2, APAF1, ATF2, ATOH1, ATP2B2, ATP6V1B1, ATP6V1B2, AXIN1, BCS1L, BDNF, BLOC1S6, BMP4, BMP5, BSND, CACNG2, CAT, CATSPER2, CCDC50, CDH23, CDKN1B, CEACAM16, CEMIP, CLDN14, CLRN1, COCH, COL11A1, COL11A2, COL1A1, COL1A2, COL2A1, COL4A3, COL9A2, COL9A3, CRYM, CSF1, DIAPH1, DLX1, DLX2, DLX5, DMD, DSPP, ECE1, EDN1, EDN3, EDNRA, EDNRB, ERCC2, ERCC3, ESPN, ESRRB, EYA1, EYA4, F2, F5, FAS, FGF3, FGF8, FGFR2, FGFR3, FOXI1, GATA3, GIPC3, GJA1, GJA4, GJB1, GJB2, GJB3, GJB4, GJB5, GJB6, GLI2, GLI3, GPSM2, GRHL2, GRID1, GSC, GSDME, GSTP1, HAL, HAPLN1, HMX2, HMX3, HOXA1, HOXA2, HOXB1, HOXB2, HSPG2, ITGA1, ITGA3, ITGA8, JAG1, JAG2, KCNE1, KCNJ10, KCNQ1, KCNQ4, KIT, LAMA2, LHFPL5, LHX3, LMX1A, LOXHD1, LRTOMT, MAFB, MARVELD2, MBP, MITF, MOS, MPV17, MPZ, MSRB3, MSX1, MSX2, MTAP, MTHFR, MYH14, MYH9, MYO15A, MYO1A, MYO1C, MYO1F, MYO3A, MYO6, MYO7A, NDP, NEUROG1, NF2, NR2F1, NR4A2, NTF3, NTN1, OTOA, OTOF, OTOR, OTX1, OTX2, PAX2, PAX3, PAX5, PAX9, PCDH15, PDZD7, PHEX, PJVK, PLAT, PMP22, PON1, PON2, POU1F1, POU3F4, POU4F1, POU4F3, PRODH, PROP1, PRPS1, PRRX1, PRRX2, PTPRQ, RARA, RARB, RARG, RDX, RELN, RORA, SERPINB6, SERPINE1, SIX1, SIX5, SLC12A2, SLC17A8, SLC26A4, SLC26A5, SLC30A4, SLC4A11, SLC9A1, SMPX, SNAI2, SNAP25, SOD1, SOD2, SOX10, SOX2, SPINK5, STRC, TBL1X, TCF21, TECTA, TFAP2A, TFCP2, TGFA, TGFB2, THRA, THRB, TIMM8A, TJP2, TMC1, TMIE, TMPRSS3, TMPRSS5, TNC, TP73, TRIOBP, TRMU, TSHR, TUB, TYMP, TYR, TYRP1, UCN, USH1C, USH1G, USH2A, WFS1, WHRN
